Source: Rummagene, which extracts columns of genes from supplementary tables. Genes are given as human symbols even where the study used another organism, and not in the table's order.

Genes (2309): NFIL3, SPG11, ASZ1, DPP8, TMEM236, CALM2, ASB17, ZNF644, LRRC72, SLIT2, KCNK2, RASA2, COL14A1, ZNF717, IFI44, WDFY3, LMAN1, SERPINB7, PIP4K2A, TTC29, KHDC4, DERA, KRTAP4-12, SRP9, PTX3, CENPL, NOX3, FAF1, ZNF266, TRAF3, DNAJC1, SAV1, SLC12A2, CD36, CCDC150, DYNC2H1, TRIM51G, NCAM2, IGFBP3, PHLDB2, SPTLC3, SMYD3, VPS13B, ERBB4, EMSY, PKP4, CREM, APBA1, CLDN16, LPAR6, PSMD14, RLBP1, TNFRSF11B, BCKDHB, GLI3, MMP13, GSDMC, LAMA2, SUCNR1, NCR2, ZSWIM6, RASGRF2, DGKH, RGS13, UST, NRBF2, ESYT1, BUB1, ECPAS, TBC1D9, PMAIP1, KLF6, TNPO1, PPHLN1, LHFPL6, DOCK4, ZNF860, UGT8, SPOPL, HLX, MFSD1, IL12A, FAM193A, POLR1F, ARHGAP32, FGF12, ADGRB3, GREM1, PIK3C2G, PERP, FOXP1, RASSF9, CSRP2, USP24, DNAAF2, FOXA1, FILIP1L, NMT1, BIRC6, FH, THUMPD2, FBXL7, AREG, KCNA5, TXK, TMEM174, KMT2C, TFPI2, KRR1, MOB1A, RPP21, STXBP5L, SERP2, ACSL6, BBS12, LNP1, SAMD9L, FMN1, PITRM1, ANKRD30A, TSPYL5, FER, NRP1, TWIST1, CCNT2, NEMP2, PRPF39, GTF2A2, FLACC1, ACSL4, PRKG1, FASLG, IPO8, ZC3H12C, ELF1, PAM, SPECC1L, LSAMP, HERC3, EN1, PLEKHA5, AGMO, FBXO38, CARD18, ADAM29, CTXN3, ATP23, DPH6, SCHIP1, SLC41A2, FGF7, PJA2, BBX, BDNF, HNRNPA3, MPDZ, SPCS3, MAD1L1, RPS6KC1, KBTBD6, ATF7, MBNL1, CDK2AP2, SPTSSB, TTLL7, HEPACAM2, POU2AF2, CAVIN4, ARHGAP22, PRDM1, TRMT1L, NRG1, EXT1, LIPJ, DST, TMEM165, CAV2, ADAMTS6, PPARG, TBC1D4, NSMAF, C9orf40, FRMD5, HMGCS1, AOX1, TSC22D2, C6orf15, MAPKAP1, GNG2, CNOT2, LSM6, LIMK1, PPP1R3C, PLCB1, CCDC85A, DLC1, ARL4A, CPEB2, FOXG1, FILIP1, HEMK2, FCGR1A, LRRK1, MROH9, C1orf105, MSANTD2, USP15, NLK, MMP17, TM4SF18, MLLT3, SHISAL2B, KCNJ13, FAM3C, SCFD1, MPP7, EIF5A2, CWC22, LVRN, ALMS1, MOCS2, CXCL6, ZNF365, HMGA2, EXOC6B, HSPD1, LY75-CD302, UBLCP1, MAMDC2, CCNYL1, CFHR3, NABP1, SAMD3, FZD4, AMIGO2, HAO1, MED13L, ZNF148, MBD2, COL6A2, FBP1, MANBA, TMEM184C, NIPAL4, MACIR, OMG, RNF6, DNER, COBLL1, AACS, IRAK1BP1, PABPC1, TACR1, SEMA3A, FZD8, CEP112, LATS2, COL1A2, SERPINB11, FAM228A, WASF2, DYNAP, RSBN1, THEMIS, TIA1, IFTAP, CYB561, OSMR, WASHC4, PSIP1, ITPR2, CDS1, EFEMP1, COG3, OTOGL, WDR41, TMEM171, TUBE1, TOX, XRN1, KLHL29, RNF145, CIMIP6, PTPRR, DNAH7, THBS2, ASAP1, ST6GAL2, HBP1, PDS5B, MSRA, LUZP1, SUCO, CREBBP, PCM1, ANKIB1, FYB1, ACP3, SERPINB8, MAP2, NEFM, RNF152, SEC11C, C1orf53, PPA2, ARL6IP6, FEM1C, NDUFAF2, CAAP1, BBOF1, LCOR, MALT1, GPR176, ELMOD2, CNTLN, CTNNA3, NEDD4L, MEX3B, TRIM59, ATM, TUBGCP5, COA5, MMAA, KHDRBS3, PLCL2, RPS12, GRIA2, MEGF10, SDC2, FOXP2, L3MBTL3, LSMEM1, TNFSF4, THY1, OSBPL3, KCNA4, SGCZ, RASGRP3, WDR7, STK17B, TNFSF10, SLC60A2, UBQLN1, TENT5C, DDAH1, CAMK2D, CYSLTR2, DCAF5, SUCLG2, C18orf54, IL18R1, CA8, CDH9, C3orf49, PEX5L, ARL5A, MEIS1, ADAM17, CDC37L1, KCNS2, IFIH1, MAP4K4, ZMYM2, CAPZA1, HELZ, OXR1, PSD3, GLRX, PMCH, KIT, GMDS, CEP170, STPG4, CCDC34, UBA6, KDM4C, GPR21, YIPF5, CIZ1, DGKB, EPHA5, FERD3L, SETD9, ATP13A3, VPS50, INTS8, TMEM14C, IRS1, SLC38A2, CEP85L, ASPH, ARHGAP26, TFB1M, ADRA1D, QSOX1, CXCL10, TRPC1, NPHP1, PURG, PIK3C3, PCDH18, CLEC14A, APLP2, PRKD3, PTPRQ, TTC28, TMCO5A, CHCHD6, AADAC, SYCP3, WDFY2, ERGIC1, KIFAP3, DKK2, P3H2, DPYS, SATB1, EIF3H, EPB41L2, CDKL4, CTHRC1, TOP2B, DLG1, SCMH1, CDK6, LDB2, PRNP, ICE2, DYRK2, ATP8A2, UACA, ZFP91, PGRMC2, PTPRG, FAM117B, PPFIBP1, ATAD2B, RCHY1, ABCE1, PCDH7, MAPK10, PABPC4L, GPR151, SLC24A2, KBTBD3, VPS41, FAM114A2, SOCS6, CLINT1, POLE4, RBFOX2, GAS2L3, VPS37A, SNTB1, GLRB, CBLB, ST8SIA4, ADGRG1, S100A10, GPR22, SCYL2, PCGF5, SNRNP27, PRKACB, RGS17, DAZL, ZNF337, SENP6, TGFBI, DSEL, GIPC2, FBXL5, IFI16, STC1, EVI2B, CATSPERT, CFH, NPSR1, ASAH2, THSD4, PPIP5K2, CCDC25, RSPO3, FNBP1, PLSCR2, FOXN2, SMC5, RGS22, CHN1, DNAJC9, TMEFF2, ABRA, ANKRD36, CCDC112, RBMS2, TANC2, TEAD1, BANK1, CNOT7, CCDC171, RPL31, SNX4, ZMYND11, H2AZ2, STAB2, IL6ST, VAPA, TFEC, HCFC2, PROS1, HS3ST1, SEMA5A, SLC38A6, SUMO4, SAMTOR, DEPDC1, ODAD2, LMO7, ZBTB2, ATG16L2, ACAA1, MOXD1, ZNF780B, AAK1, OMA1, COL3A1, CDIN1, NDUFAF4, HECA, PEX3, HSPA13, ABHD10, EYA3, KCNIP4, TLE4, SBF2, U2SURP, C11orf87, METTL21A, FBXL4, FSD1L, MEGF9, MMUT, ZBTB20, EEIG2, XRN2, RAD54B, TRAM2, VWC2L, GYG1, BAZ2B, EML4, USP33, MBL2, TIPARP, BBOX1, MAL2, BNC2, TIGD2, IBTK, CARHSP1, ADGRL3, SP3, HNRNPU, CYP26C1, LXN, PCSK1, NCOR1, RNF115, UHMK1, NYAP2, TMTC3, AKAP13, IL1RAP, UTRN, DNHD1, POSTN, TTC7B, GPD2, KMT2E, GRHPR, SPATA16, NDUFC1, RPL22L1, TASOR2, YTHDC2, LRRC28, LPP, CCL24, DCAF17, PRRX1, RNF169, PSMA5, TMPRSS11D, FCHSD2, GLS, TCF7L1, MRPL1, PLAG1, HNF4G, LGALS3, DENND1A, AKAP6, NXN, KLF4, MPZL1, TMEM26, ZEB1, ALPK1, ARMC2, TULP4, WNT2B, MANF, NEDD1, COA1, BCHE, SH3RF1, GALNT1, TFAM, MED17, WDSUB1, PSPC1, DNAJC14, CRISPLD2, BOC, MAP3K1, MDH1, CCDC88A, GPBP1, DBF4, EYS, RNF180, EIF3E, ARID4A, CMC1, BTAF1, EIF4G3, SRRM1, CXCL1, ZNF703, ASAP2, AGR3, REPS1, NUP42, ACER3, MBP, ZNF233, MSRB3, SNX27, NPAS3, DIS3, EXOC6, RELT, HHIP, ADORA2B, VGLL3, PCNX1, RRP8, MED6, SRGAP1, LANCL2, ESD, LYRM1, SCLT1, TOP2A, DAB2, CDC42EP3, DDR2, DHRS12, BACH1, CWH43, CAND1, GAP43, TMEM45A, CDKAL1, KBTBD8, TRIM48, CCBE1, DOCK3, TAPT1, SERPINC1, MTHFS, MEMO1, TENT5A, PDLIM5, VPS13C, SAMD9, RASSF8, MAB21L1, POMZP3, DDX21, TACC1, GNAT3, POU2F1, SNX13, HS3ST3A1, PIGK, GALNT7, GPR25, GTF2B, SYNJ2, ZDHHC20, ERMP1, SRBD1, SMARCA2, STARD6, SELPLG, KIAA0586, SUCLA2, UBE2D3, ROCK2, TMEM120B, ANKRD50, APBB1IP, BLZF1, RSRC1, SERPINF1, VEPH1, RAPH1, RREB1, CCDC82, RDX, POPDC3, MDFIC, FGF20, LEKR1, IKZF3, NRDE2, FKTN, CDH4, PPP1R17, HCAR2, APOBEC4, MAN1A2, DYRK1A, ATP1B3, TNP1, NOG, PTP4A2, BICC1, CDC42BPA, TCF4, GAS2L1, PRSS3, PITX2, KLF7, TMEM212, ANGPTL3, OMD, HMGCR, TUT7, CD55, CENPC, GASK1B, DESI2, LRMDA, MIS18BP1, GOLGB1, EVA1A, PSAT1, VRK1, BLTP3B, CDH20, GDNF, PDE7B, ZNF366, SASH1, CFAP20DC, CTU1, DHCR24, EHBP1, ANO3, DKK3, MMP16, USP53, CCDC102B, RAB7A, TICAM2, DHRS11, SCAF8, ULK4, AGBL3, PTEN, AGO3, LRRC34, EXOSC6, PTPRZ1, SLC35F5, DKK1, ITGA8, ECT2, ITSN1, PDZRN3, NAA38, ERRFI1, CERT1, COLGALT2, SCG2, MYEF2, GLIPR1L2, SIK3, CDKN2C, MTREX, DUSP6, SLC7A1, NOTCH2, SLC8A1, YTHDF2, SYCP1, CSGALNACT1, ELF2, IL17D, COP1, ACTL7B, KCNU1, CSNK1A1L, METTL21C, GAS7, SLC16A12, ABCA12, NEK10, RAB28, CWC15, ACBD6, DDHD1, MLNR, GFPT1, DOK5, AGFG1, ATL1, GNAI3, SOX9, COMMD6, RAB31, RTKN2, NR2F2, RAP1GDS1, FAM133B, ZIC1, HEATR6, ARHGAP20, NFATC1, STXBP5, ZC2HC1A, UPK1B, MMADHC, KLHL20, ADGRL4, KCNQ5, NDNF, SLC44A1, DDX10, SH3GLB1, IFIT5, ZUP1, SWAP70, SRGAP2B, BRINP3, KCNRG, CHD9, EID1, ZNF214, NF1, NCOA2, ANK3, ITGA7, ROCK1, GPR161, TBCA, GOLPH3, KATNAL1, ZSWIM7, MAPK1IP1L, ISL2, KIAA1614, CRIPT, MERTK, ZNF438, TSLP, NOAZFP, XPO6, PCMTD1, PIGN, BEND6, USP32, UHRF2, CCDC39, KIF2B, FSIP1, FAT4, RPS23, HIVEP3, ENPP2, GADL1, CEP152, P4HA2, TTC39B, GPR39, GPSM2, FSHR, SRSF11, THADA, MYO1B, LACC1, PDS5A, GATAD1, B4GALT4, CSTF3, AZIN1, MRPL42, MNS1, GSK3B, INIP, SHOC1, RBBP6, TMEM168, ERGIC2, FTCDNL1, PPP2R5A, AGGF1, FAM149B1, ARMC8, ZMYM4, DCK, SLC9B1, STRN, PCCB, RAB38, GOPC, TBCK, DNAH5, BTBD7, RTTN, TCF12, PPP3CA, PTBP2, GLRX2, SCCPDH, CAMTA1, RIN2, CCDC91, ST8SIA1, PRELID2, ATP8B1, SELENOP, HSD17B12, COL5A2, KPNA5, ABCD3, B9D2, CRCP, GOLPH3L, ENKUR, PAX6, GHSR, GORAB, FLRT2, EIF2A, KCNAB1, TNFRSF11A, PRKAA1, ATF6, HIBADH, EDN1, PTGER4, ZBTB9, CD96, DTNB, HMHB1, SETD5, PODXL, URI1, ODF2L, TGFBR2, ZNHIT6, HDIP1, EVI2A, SEPSECS, ARID5B, SLTM, NEIL3, NFIB, PTGFR, ZHX2, IL1R1, SOBP, SH2D1B, BCL6, PPP1R1C, MYCBP2, INTS7, PIGY, F2RL2, RRBP1, HEATR5A, SRP14, ETNK1, OTOL1, IL7, WNT11, RAB27B, API5, EPGN, SLC14A2, TANC1, ERLIN1, TEK, ZIC4, SIK2, GPC6, PIEZO2, WDR19, CENPO, PRTG, MCHR2, SOCS5, CGRRF1, BDH2, NIPBL, KCNJ2, ATG5, PLSCR4, EBLN1, COL5A1, AASS, FUBP1, CASP12, VCAN, TNRC6A, SLCO3A1, ARL6, GIMD1, NAB1, INSL4, ARHGEF12, DPY19L2, HHAT, NCOA3, RIMS2, WNT5A, TES, MDM2, JAK2, DNAJC15, KCNJ8, LCORL, ZCCHC7, GULP1, PDE4D, AP2S1, CUL2, ANXA10, HPS3, MINPP1, CDKN3, ATP2B1, MGAT4A, UBXN2B, MTFR2, TRIM36, RB1, TUSC3, CTAGE1, ARL9, ZNF474, CEP350, CXCL8, CLNS1A, ARHGAP24, ABI3BP, CFAP300, ELAPOR2, RHOBTB2, EXOC4, PRKCE, LPIN1, SPIRE1, MRC2, TMEM135, SOS1, MIA3, PRKAR2B, NOCT, C1GALT1, FOXL1, WWTR1, PHTF2, CD2AP, ARMH3, LRRC32, CEP126, DCN, CAVIN2, NR4A1, IPMK, CDH2, CCNDBP1, SLC25A21, TMEM33, PARD3, ATG7, CCDC68, ORC5, TRAF3IP2, DDX52, KCND2, ZFYVE16, NCEH1, WDR75, YTHDF3, ECI2, SS18, CLIC4, CORO2B, FBN1, CEP290, ADAMTS5, IPCEF1, SEC24D, GPR15, SKAP1, ADGRA3, ATP6V1E1, CSNK1G3, PHF14, HELLS, GJA1, GARIN2, C1orf21, LIMS1, SKIC3, IER3, ATRN, ANTXR2, TSPAN5, CD226, RPL10L, INHBA, SUZ12, ESM1, ANXA1, LRGUK, ALG10B, GRIN2A, CDKL1, USH2A, NTNG1, ARHGAP21, P4HA1, HHEX, PEAK1, FANCM, REEP3, RUNX1, KLF5, PLPPR4, BBS5, KIF3A, FEN1, ZNF654, USP14, AP2B1, CASD1, GNAL, TMEM144, PTCD2, ANXA5, SAMM50, TXNL1, NECTIN3, NAMPT, ATP6V1C1, CH25H, GNA14, LYZ, IMMP2L, CKAP2L, TNIK, ADAMTS2, TLK1, BRIP1, CD109, SLC38A1, AGTPBP1, TRAK1, ZC3H13, CEP162, GABRB1, MTX2, CYTIP, LRRC40, ZNF407, TBC1D5, LPAR3, SPRY1, TBX18, GRIA4, GNG4, JARID2, PDC, SERTAD2, CNTRL, PAPPA, BLID, PPP2R2A, NALCN, MIGA1, TAB2, KRTAP19-8, NR1I2, MRPL19, CCDC6, ZCCHC9, MORC3, KCNMA1, CPED1, ACYP2, TBX3, ASCC3, SLC26A5, MAGI3, TAOK3, LLPH, PTHLH, KCTD3, FAM124B, IGF2BP2, CALML4, LONP2, G2E3, QTMAN, AKT3, VANGL1, FBXO48, SEMA3E, COLEC12, COX7A2, ZC3H6, RWDD3, TBK1, INSM2, SIX1, HYLS1, TAF1A, PUM3, UBE2D1, SLMAP, FAM76B, ALKAL1, CHSY1, TGFB3, TMEM207, COX7A2L, NTN4, TTBK2, VWDE, PTN, KCNMB4, ZNF397, CHAC2, FZD1, NUDT3, PPIAL4G, RBBP8, ABCC4, C1orf226, TAS2R19, COL6A3, CLASP2, OGDH, PTGS2, GRM5, RAD51B, NAGA, WNT16, KITLG, MED21, RFESD, ZFR, LMNTD1, RAB3GAP1, SCN3A, RAB8B, XXYLT1, ASPN, JRKL, SYNC, ADGRF3, MET, EIF3D, NMBR, TARS1, CENPF, SNRPF, EXOSC8, REEP1, HLF, SPRED2, DCBLD2, SRPK2, TIAM2, OR52N4, SPTAN1, IFNA14, OIT3, NRXN3, TP63, PPP2R3A, PAQR3, EGFLAM, ECHDC1, LRRC15, TRMT9B, SLC44A3, SRFBP1, ZNF451, ZFHX4, ANP32E, MEOX2, SLC10A7, PHF3, MAB21L2, SLITRK1, OC90, LUZP2, FHOD3, RABGGTB, DDIT4L, TNFSF18, SCYL3, F13B, PRDM5, TMEM200A, PDE4B, SERAC1, KIAA0825, ACD, NEK1, PTPN4, STPG1, NPR3, REST, TRPC4, HGF, ZNF488, HNRNPLL, SMIM15, SAMD5, C18orf63, BMPER, SERPINB2, BTD, NEUROD1, XIRP2, E2F7, MELTF, OR8D1, JUN, HMGCL, UBN2, HAPLN1, KLF12, HACL1, KIF14, PTBP3, TEC, PYGL, TMED7-TICAM2, POLR2M, ACOT12, CUL3, EHHADH, RAPGEF6, CCDC43, TASP1, ZFP36L2, NAPG, IFNGR1, PRPF38A, CBLL1, ADGRG6, MRE11, CORO6, CDCA2, GNG10, RPA3, NAALADL2, RGS5, PPP1R12B, GRID2, ELL2, PRMT6, LARP1B, EVL, DCLK2, BBS10, BTRC, ACTBL2, LRATD1, PDGFC, SNTN, ARHGAP5, RABGAP1L, DNASE2B, CAMK4, LIPN, WASL, YWHAE, OR51B4, NBPF9, PRRC2B, NR5A2, KERA, LMBRD1, VRK2, NIBAN1, MED30, ATP6V1H, MSR1, HERC1, ABCC9, MAP3K2, SYT4, RFX7, PLA2G4A, NOC3L, TANK, CLNK, CSTPP1, SIM1, DCLK3, ATXN1, ZNF385D, TMEM131, RERGL, OGFRL1, KCNE3, SPRY4, SPTLC2, CYYR1, WDR36, RHOB, PRPS1L1, ARHGEF28, VAV3, CCDC71L, MTRR, ZFYVE9, TBX4, PROX2, UPP1, PKD2L2, ARMH4, C2CD5, CLTC, HERC4, PHYHIPL, OR2AE1, SVIL, DMP1, SUB1, IKZF2, TMA16, RAD51AP2, BCL10, PALLD, EPHA4, RGMB, SNX7, FBXW11, RANBP3L, EFCAB5, ETV3L, RND3, RTN4, SPRY2, OS9, NR2C1, INTU, ADAMTS12, KRCC1, RNF114, VAC14, PLOD2, ERP44, DENND1B, TXNRD3, LRIG3, SORCS3, BATF3, CXXC5, GCNT1, SLC10A4, RUBCNL, GPR75, RUNX2, MMS22L, FGF14, GRAMD2B, MME, COL11A1, CD47, MTBP, INTS13, PREP, KLHL8, PKIA, ANKRD17, LPCAT2, SLC16A7, STX17, DIP2B, ERGIC3, CNOT4, ABI2, ZDHHC17, MAP7, LYPD1, VPS4B, CD83, RIPK2, RC3H1, LRRTM1, SPEF2, HTR1B, KCNJ16, SPP1, FCHO2, KLRC1, LRRTM2, FIP1L1, FBN2, STAG1, TET2, TMEM196, CTSO, BARD1, PHKG2, LCE1A, GBE1, CAPS2, RNLS, XPO1, THBS1, PCNX4, PEX2, UGP2, APLF, CSNK1A1, ZBTB17, EDIL3, IQGAP1, GUCY1A2, SNRNP48, CSMD3, MAST2, FNDC3B, SHC4, CFDP1, NBEA, TRMT5, RIC1, ADAMTS1, PXDN, FGB, ADTRP, SLC25A51, DTWD1, CHAC1, HSPA4L, HNRNPK, SNRPE, COMMD8, RASAL2, FBXO8, ARL15, NEIL2, CDH11, SMCO2, BCAP29, ST14, SPRED1, CCDC15, SATB2, TMEM64, SUGCT, MSTN, MOCOS, TBC1D12, USP28, UPP2, GOLIM4, TMCO2, ZDHHC21, USP25, NREP, PMP2, RBM33, OSBPL6, SSPN, LIPK, UBE2R2, PIGF, SEC61G, GPATCH2L, SEMA3C, DCT, EBF1, ROBO1, HECTD2, AMN1, PRDM8, NEGR1, RHEB, SCAPER, CENPW, SLC4A4, PPFIA2, TMEM232, ZC3H15, SLC25A26, CPEB3, IFT80, COL4A3, PSMG2, VCF1, PCLO, GAB1, UVRAG, FMN2, SDC3, PAWR, NDST4, EEA1, HIPK3, HECW2, TRAK2, TAF4B, RRAS2, PCCA, DLG2, RAP2A, EXOC2, IWS1, STT3B, SNRK, RNF150, MAN2A1, ZNF311, PELI2, CYFIP1, FGL2, NUBPL, SNX19, TNKS2, DNM3, TCEA1, ETS1, PPP4R1, MTAP, SLC36A4, FOCAD, ENPP1, SLC4A7, LCLAT1, ZAR1, FBLN1, HTR7, LTN1, PLAAT3, BTBD10, TBC1D8, EPC1, ZFP64, FUT8, CHRM2, DGKE, PRKAA2, DDX60, TPTE, PTK2, RICTOR, SMU1, PPIAL4D, PLD1, MALL, DACT1, SPARCL1, AHR, XPR1, TBL1XR1, HDHD2, UBE2V2, ETAA1, GALR1, COPB1, CRADD, CCNL1, OTUD4, RXFP1, ERAP1, HMGB2, UBE3D, ZNF260, TGFBR3, TMEM87A, C8orf48, CDC42BPB, FIGNL2, PNO1, HMBOX1, FARS2, XDH, RNF182, FAM229B, OSGIN2, SUV39H2, ZCCHC14, ANKEF1, RETNLB, AP1S2, SREK1IP1, VEGFC, PTGIS, ZNF106, DNAJC5B, CALCRL, RGS4, MC4R, ZYG11A, ST7L, FIBIN, CCDC14, CD200R1, FBXO30, CLDN14, ESCO1, MYG1, PYDC2, N4BP2L1, C4orf46, TLK2, SREK1, ENOX1, NRG3, TRPS1, TRPC7, SGO2, ST3GAL6, SLCO6A1, JAG1, FOXB1, UTP15, HPGD, ZNF462, ACTR3, KLF3, PHIP, GLCE, ITSN2, KIAA1328, PBX3, PKIB, RAB18, EREG, CAST, B3GALT2, PDE3A, AADACL2, GLIPR1, RGS18, PTCHD4, REV1, SH3GL2, SHLD2, TBPL2, KPNA1, TXNDC16, DYNC1I2, CWC27, MB21D2, NCKAP5, PTPRO, RFC1, NACA2, INTS6, EEF1E1, STK3, ANGPTL5, STRADB, DIO2, TP53BP2, EIF1B, YAP1, COL8A1, RIOK2, LTBP1, SYCP2, CSTF2T, MAP4K3, GKN1, KLHL5, C8orf76, IQCJ, ALDH1A2, KCNIP2, GSX2, MPLKIP, PPM1H, LIPM, CABCOCO1, NOL7, RBPJ, MIPOL1, FRA10AC1, MUSK, PDE10A, THNSL1, TMEM65, SCAF11, ZFAND6, NR1D2, IRS2, KPNB1, SESTD1, POC5, KIAA1586, SPAG17, NDUFV3, SCOC, GMNC, NEDD4, NFAT5, ADAMTS3, GIN1, ZSWIM2, MAD2L1, NBAS, STX7, GNAI1, SLC24A5, RGS1, MARCKS, LOXL2, LAMC1, CLK1, ZNF716, NAV3, C2orf66, FDPS, NR2E3, FBXL3, QPCT, PRR16, NIT2, STAM2, COQ5, FHIP1A, FAABTP, ADAMTSL1, FASTKD2, SLC6A15, LIPC, CLDN18, SSX2IP, RDH14, APP, ZNF207, IGF2BP3, NR3C1, LRTM2, ARSJ, CAB39L, COMMD3, ADRB2, PALS1, MCC, PGM1, COPS2, ZBTB8A, MTX3, ACVR1C, PRCP, EMCN, PPP1R12A, USP13, OSTN, TSPAN12, BTBD3, RERE, KCNE4, MYF6, CDK14, BIRC3, MARK3, ANKS1B, MYSM1, ELAC1, RAPGEF2, SAMD12, ABCA13, PRG4, MAML3, DYM, CREB1, TSHB, NT5C2, SAXO2, SGK1, IL15, PRRC2C, RAI14, ADAM28, MED31, ATP5F1C, AGTR1, C2CD3, PRPH, SCN9A, THPO, LRIG1, IPO9, TLR2, PPP4R4, ZCCHC10, MIOS, C5orf24, EFHC1, FMOD, KTN1, UFM1, MKKS, RYK, H2BC11, RTCA, INPP4B, ZNF420, SDCCAG8, TXNDC8, SSR3, MRPS10, MAP3K20, PIK3CA, RBMS3, NRXN1, POU1F1, TMEM185B, IL37, MEX3C, EXOSC9, SOD2, PRKCI, PHOX2A, OR52B4, SMURF1, ZNF804A, MYOZ2, CNOT6L, VPS29, ENDOU, PALMD, RFPL4B, PGM3, PPP4R3B, TSC22D1, ARAP2, KCTD19, TLE1, ORMDL1, FAM171A1, AP3B1, TYR, SEMA3D, MAP3K4, UBE2E3, RRM2B, CDC40, SYTL2, VTA1, RNF138, TAS2R30, CNTN3, PRKRA, TMEM60, SEMA4G, CEP128, LUC7L3, ALCAM, ABHD5, ARHGAP18, COL12A1, TMX3, RAB11A, EFNA5, RPF1, STARD4, ACVR1, PRICKLE2, IGF2BP1, KL, PARP4, VWA8, AFG2A, RIMS1, ESR1, EMC2, PKD2, WASHC3, ETV1, TDRD7, SLFN11, CPSF2, BRMS1L, COL15A1, WNK1, ADNP, COQ8A, TEF, SF3B1, NCKAP1, C7orf25, CELF1, NRP2, ZNF280D, TAS2R1, EIF3M, SAP30, LRRN3, TMED7, VAMP4, ZNF718, OR5B17, NCOA6, DHODH, MCM8, XRCC4, SDHB, CFL2, KLHL42, CDH13, CRLS1, NEK7, FNBP1L, SYT1, NT5C1B, RAP2B, RIF1, OLFML2B, CEP20, UBA5, TSPAN3, MECOM, HNRNPR, SMG1, CEACAM8, MYL12B, DDX60L, MAML2, NLGN1, GALNT5, DTNBP1, ATP9A, GPATCH4, SLC22A2, FAM227B, PHLDA1, TBC1D14, THBS4, ANXA7, SVEP1, AIMP1, COL17A1, RGPD2, PDSS2, ALPK2, EID2B, ZNF92, BBS9, KIDINS220, TENT2, SETDB2, CACNA2D1, BMP5, FN1, KCTD16, ADGRL2, PLCB4, TBX2, SIRT1, FHL2, GPM6A, HSF2, STAC, CD44, EPAS1, OXCT1, BNC1, ZFPM2, TPM1, CAMKMT, KLRC4, GPR149, RBM26, DLX2, CDCA7L, YLPM1, DOCK9, SMAD1, SP140L, KPNA4, SYNPO2, CYB5R4, SGO1, DUSP10, GPR87, HMCN1, HYDIN, PCDH10, TFPI, KLF14, ATP2C1, LRPPRC, LEMD3, BAG2, ENC1, LEAP2, KICS2, MTHFD2L, FNIP2, SLC5A3, CRB1, PMFBP1, TTC23, STARD13, PRSS23, FECH, DMRTA1, TINAG, MNAT1, HNRNPF, TRPM3, CCR1, CCDC81, SNX16, PRPF18, PARD6B, PLSCR5, SERP1, CHD1, DUSP22, MRPL13, WDR70, HAS2, CAMSAP2, ATP6V1G3, PXN, GREM2, FAM241A, TMEM61, SCP2, EOMES, AFF1, SHQ1, TMX4, TRIQK, KCTD9, SAMD13, HDAC9, OTUD1, KCMF1, GALM, ZNF608, DYNC1H1, ARHGAP12, SMYD2, NDE1, B3GAT2, METAP1D, BMP3, SLF1, TFG, RELL1, RPRD2, TMEM62, ASIP, LYSMD4, PBLD, ERC1, VPS39, SNX31, ITGB3BP, KCNMB3, MCEE, CLMP, FBXW7, ARHGAP29, STH, UBL3, LARS2, ARID2, TEX9, RHOBTB1, EPHA3, ZZZ3, PDE5A, PHLPP1, TRIB2, ATP6V1A, PTPRK, TMPRSS5, FAM13A, SLC7A11, ABHD13, PARD3B, OSBPL8, GALNTL6, LYPLAL1, CLDN1, DENND11, VMP1, SLC16A1, ATF7IP, POM121L2, SESN1, GPBP1L1, ZFP36L1, STMN2, MTMR2, ITGB1, VIM, PTPRM, CBLL2, LPAR1, BCL2, CDKN2B, OR52E2, ESR2, METTL15, MYH15, CIP2A, TNS3, PUM2, BCAS3, GNG12, REV3L, CFAP91, HTR2A, GDAP2, DPYD, FANCL, TLR5, PDGFRA, TMCC1, RNF146, STIM2, ANGPTL2, ADK, MACF1, BRINP2, SLC26A7, FAP, ULBP2, SLC25A17, TLL1, COLEC10, DRD3, FBXL17, RFC3, UBE2H, ZNF385B, FBLN5, GPR85, RAB14, RRP15, ALG10, PPP3CC, DPM1, NDUFS4, ZCCHC2, LRBA, SPAG9, BTBD9, SLC39A10, AK9, POU5F2, ATP5MC3, SERPINE2, IRF2BP2, XPOT, ERAP2, NFKB1, MYB, COL21A1, RFX3, FEZF2, KDELR2, DCAF4L2, PLK4, CTTNBP2NL, RBMS1, TMOD3, ABCG2, LNPEP, PROM2, CEP44, ST8SIA6, LIN7A, PRTFDC1, TSPYL6
Column: mmc2.xls-HG_inter-no_WT_union_homer_anno-Gene_Name
Caption: genomic binding sites between WT and HGPS cell lines are provided in Table 3, **Table 4**  Table 4HGPS-specific sites

Genes (1610): DPYSL2, LRIG3, KIAA2013, OCIAD1, CORO1C, PDGFC, KRTAP4-9, LAMA1, NLRP10, TIMELESS, DOCK5, ADGRG6, ZNF76, VPS53, ASB1, NEMF, GLTP, ZIC1, EPAS1, AQP9, LHFPL2, COPZ1, FAM133B, RPN1, ANO6, SASH1, KPNA4, TRPS1, CCN4, ABRA, NKX2-6, KCNJ16, PLAU, APBB2, TAOK3, TMEM200A, MECOM, TBC1D2, COL12A1, MICU3, TMEM222, HEATR6, ST8SIA6, KRT8, AMOTL1, ITGA5, FLNB, MYLK, LGMN, FRMD6, SAMD9, HSD17B12, TP53I11, PTPRQ, ADAR, OXR1, STPG4, BNC1, PCBP1, NPC1, OPCML, EBLN2, TMEM135, CHMP1B, CUL4B, LIG4, STC2, C4orf51, MPC2, TWIST1, AP5Z1, SCAF4, TMSB10, GANC, HGF, DECR1, CDIN1, SNX6, ABCC9, BTRC, UNC5CL, CPQ, RPL37, ROCK1, SPRY2, ARHGAP17, SRRT, MTMR9, FNDC3A, DAP, PGRMC2, RPGRIP1L, RPL15, DTWD1, ASB5, IPO5, HMGA2, SAMD12, DPYSL3, KRT80, SERPINB7, STOM, VPS13C, TOR1AIP1, RHBDD1, BCL11A, HS6ST1, SLC7A14, ZNF74, HIF1A, COPS4, PTGES, FSTL1, SMARCD2, VCAN, MAML3, MAP7, CD59, DUS1L, INSYN2B, SNRPE, ARF4, HSF2BP, MMUT, RCAN1, GRIA1, CCDC34, PHLDA1, CYBRD1, RAD51B, ARSJ, RMDN2, TYW1, ZZZ3, CHD1, ZC3H6, CITED4, GNAI1, ARNT2, SH3BP4, APCDD1, CHIC2, SSH1, CDC42EP3, FAM184A, TARS2, ARHGAP35, STEAP1, GHITM, ADAT2, PUM1, SNTG1, MYOF, NREP, PPFIBP1, AFAP1, ADAM9, WDR81, PITRM1, GIT2, CYP11A1, APOLD1, WNT2B, WDR75, GAP43, CBLN3, RPTOR, PSG3, MRPL33, CDH11, PTGES3, LEPROT, RBM39, SLC35B4, CLCF1, RTF2, WDFY2, KCNIP3, MGME1, GTF2A1, PRKCA, ZRANB2, GPX4, POU2F2, ANKRD10, H1-1, CEP112, RELCH, RACK1, TWIST2, DIPK2B, RAB32, TMEM212, ASXL1, DARS1, TTC32, APBB1IP, UGP2, PRPSAP1, KRT34, PTX3, THSD4, FKBP1A, SIPA1L3, NLRC5, ANAPC7, SCFD2, NECTIN3, FBXO28, MYF6, SUGCT, MET, MEX3B, PTEN, PRKAA2, EIF3D, GOLGA5, FABP6, BARD1, TMC1, PODXL, PLSCR5, MCTS1, PXDNL, SLC39A10, MED30, SDCCAG8, TNIP3, CZIB, SAMTOR, RXFP2, PIGB, XDH, AZIN1, UBE2V2, ELP2, PTPN14, BRCA2, ACBD5, MSRB3, PSG7, CPA1, PDE7B, H1-4, ZNF280D, KCNJ8, TNFRSF12A, MYO1E, MYOZ2, STXBP6, MYEOV, AVL9, SYTL2, LY6K, NCKAP5, LRRFIP2, CCDC85A, DNAH5, DKK2, SH2D5, TMEM17, NLK, ATOX1, STXBP5, FOXD1, ENPEP, PLAC1, ABCC2, PMAIP1, UCK2, MYH9, PDHB, EXOC6B, SLC4A7, NMI, COL3A1, FOXI1, PTPRO, CTSB, PBLD, ZBED11, PRPF40A, RIOK2, BNC2, WBP4, SOD3, SNRNP35, RASGRP3, ARAP2, TMEM267, ENPP2, EVA1A, CALM2, ABHD5, INHBA, LDHB, TMEM165, KCNU1, TMTC3, CSF3, UBE3D, PRCP, FEZF2, CEP63, TOP1, GNG11, AGBL3, PTMA, TBC1D1, PPIF, TMEM217, SLC16A1, CDKAL1, BCL6, KCTD20, CSDE1, ESD, ENAH, DOCK2, GYG1, CLDN1, WWTR1, HNRNPF, CXCL12, SYNPO2, CLXN, BCAP29, ABCA1, EIF4B, SLFN5, GP5, METTL2B, PIP5K1A, SRGAP1, ASAP1, CYREN, LATS2, E2F3, FGF5, FOXL1, RPL22L1, ZHX2, CD164, LRRC49, MMAA, TXNDC15, WWC1, NFIC, DPP9, IL12A, H4C3, ERGIC1, S100G, ADM, RUSC2, GALNT15, ENO1, VAPA, ZFAT, SEPTIN11, CRY1, CHMP6, RAB5A, HOXB1, TNRC18, ANK3, DST, RBM7, PHF19, HFM1, FEZ2, ABCC12, RNASEL, PGM1, CCDC25, NSUN3, DDX54, CENPC, EIF2D, HIBADH, SEC24D, CAP1, FOXN3, ADRA1D, LUZP2, BMPER, PDE4D, CCDC71L, CBLL1, AXDND1, OR51B6, BTBD3, VMP1, BBS10, EIF1B, ZC3H4, MFGE8, ESRRG, BCAR3, LGALS3, STARD13, CLDN12, TCIM, CDKN1B, C11orf87, RIMS1, C11orf65, LDB3, ZSWIM2, MROH9, PDE4B, HDAC9, TARS1, ARMC9, C1orf87, ZNF438, SPCS3, ERCC2, ERBIN, RNF6, PTPRG, CHSY1, EPG5, MMADHC, RND3, SNRPC, BEND6, ATP23, PAMR1, SLIT2, THOC1, ADGRL4, F3, IRS1, RUNX2, RAP1B, DCBLD1, SLC16A7, FBXL5, ACTBL2, MED27, DHCR24, TENM2, NHLRC2, IPMK, ETS1, SLC33A1, RFX8, DUT, SNX7, INTU, KLHDC4, WASL, UFC1, EPHX3, TRIM56, CTDSP1, NEK7, COQ2, GLIS3, CEBPB, ATG2A, GADD45B, PIGV, SMIM14, TGIF1, SKIDA1, GNAL, NPAS2, GADD45A, RMDN1, PTP4A2, MAGOHB, GIPC2, CTNND1, TCF4, PLOD2, PHF20L1, LIG3, KCTD4, GIPC1, JADE1, NME7, RPS8, MEDAG, UBASH3B, YWHAE, TMEM144, PAM, PRR14, KRR1, KIF26B, KIRREL1, DOK1, ZBTB18, SPHK1, PIP4K2A, FIBIN, H1-3, GPX8, CYTH3, SENP6, TNS3, ELF1, PPARD, CBLB, ZNF675, TM4SF1, TRIB2, CD36, SLC7A1, PXDN, VRK2, CD226, SOCS5, SMAD4, ERCC1, LDHAL6B, WDR74, PUS7L, ANAPC15, RORA, FUBP1, ESYT2, CLMP, SDC2, TGFBI, ZSWIM4, ALCAM, XPA, PSG9, CREB3L2, EMILIN2, GMPR, FHL2, IL15, ENSA, INTS12, HECTD2, COLEC10, TFPI, ABL2, CDH2, ANP32E, AKAP12, IL6, PSMB2, FBN1, ARHGAP18, KICS2, RPS11, GCNT4, CALM1, MMP16, H2BC4, MUC13, AXL, SLC38A6, TXNRD2, CLEC3B, TSC1, FOXP1, PDLIM5, TMEM131L, PPP1R10, DAB2, OR10V1, EBF1, SLC35B3, ZNF302, CDH8, LAMA3, TRIO, BAALC, IGFBP3, CCDC171, OTOL1, COPB1, CDH20, MAFK, SGK1, BBS12, HOXC4, SLC4A3, OLFM2, PREP, PLSCR4, AMOTL2, EML6, GFPT1, DAPK3, ZNF318, MEIS2, DNAJC13, CD44, PHF3, FRMD4A, CPED1, TAF13, ITGB1, ARF6, WFDC3, IGF1, STK4, CAV1, PTPRC, FBXO5, COLEC12, RAD18, CD83, ETF1, PPP2R3A, CSGALNACT1, TFB1M, FBXO48, ETAA1, POU5F1B, ARHGDIA, CLIC4, ARHGAP11A, BLK, HAS2, NUF2, GDNF, RIN2, RBM26, LMO7, DERA, CDC50B, MARK3, SGCE, UBR1, STS, SRRM2, RPS18, MEIS1, VCP, CNST, THAP5, ADAMTS14, DSEL, CARTPT, DGCR6, LOX, UAP1, SIGLEC15, SUCLG2, SEMA3D, SMARCAD1, PDCD1LG2, PCDHGC5, ACCS, AGO2, ZNF23, SH3BP5L, CUBN, AHNAK2, GEN1, SLC3A2, GPR135, CAPN2, SF3B3, CWC27, C12orf60, CCNT1, BICRAL, MCHR2, BAZ2B, H2AC11, DKK3, HTR1D, ASPHD2, H2BC12, HOXB2, TCF12, ADRB2, RIMOC1, SF3A3, ABHD17C, RASSF8, MYRIP, CCND1, DDX17, ALG14, PDE4DIP, DR1, PSG1, CHCHD2, TGFBR2, ATP10D, NT5C1B, BHLHE40, GTF3C3, SNX29, KCNK2, CDK15, CFAP36, TMEM72, DDX39B, TRAF3IP2, HTR2B, TPP2, DGKI, SLC9A7, MORF4L1, SNX9, FBLN7, TNFRSF11B, H4C11, SPP1, THBS1, EBF2, ZBED5, LTBP1, C6, PRKD1, HERC4, ERI1, SERTAD2, SPP2, MB21D2, SPIN4, VGLL4, NUP153, ADAMTS6, NFE2L2, NDUFS1, PHLDB2, SLC8A1, MMP13, MFAP1, KCNS2, CUX1, CITED2, ARL4C, NR5A2, GTF3C6, PPP1R18, ATG10, EED, PRKG1, EML1, LPP, RASL11B, VPS35L, PPP2R3C, PSG11, ZMIZ2, CPEB4, GPRC5A, RAP2B, ETV1, ANKRD35, FILIP1L, CAND1, PPP4R3A, CCDC190, PBX3, MOK, STAG2, LMNB2, GPR19, CCAR1, INTS14, CCDC9B, CDCP1, PTPRB, NFYC, INHBC, METTL15, DRC8, HOXC5, CAMK2D, RPL10, LYRM1, MSR1, GOLPH3, YAP1, EMB, KCNMA1, ZNF121, ALG10, SCHIP1, RASA3, ATPSCKMT, SEMA3A, SEMA5A, HOMER1, CDK12, ORMDL1, RAPGEF2, C1D, CSF1, PIGN, NRG1, USP49, KDM3A, LLPH, FAM241A, DCLK3, STIL, EXT1, CROCC, NAV3, ATP2A2, RNF152, PRRX1, CLIC5, NMNAT2, ATP6V1G3, SLC30A7, SLC1A7, SP1, PRG4, WARS2, CIT, ELP4, KAZN, RBMS3, MARCHF4, MYPN, FMN1, LRTM1, ZNF469, CHD2, ZFHX4, FGF1, KRT23, NR2F2, SFRP1, GOLGA6A, SPRED1, PJA2, FOSL2, METTL27, VAMP3, SNX5, ADTRP, CSNK1A1, RAD23B, TMEM170B, CUL5, SUN1, MTHFD1L, CHRNA1, ZNF708, SELENOK, PRNP, CAPZA1, FST, CD180, DCLK1, ZFP36L1, CD274, ISY1, DENND3, OR5B3, ZHX3, MTHFD2L, CFAP299, SLC44A1, HNRNPH3, BZW1, TMA16, NAV1, VANGL1, C2orf69, VEGFC, NEK6, NABP1, AFF3, TPD52L1, RAI14, MTMR2, DUSP6, GRAMD1B, SORL1, ECT2, GPSM3, AKAP13, NF2, IER3, RUFY3, ME3, NAF1, FBXO30, RPL10L, GOLM2, SPTBN1, NTN4, ADH1C, HSPA8, MGLL, SPATS2L, IFIT3, USP44, TM4SF4, ANKRD30A, FEM1C, MRPL3, MOCOS, RPLP1, HS3ST3A1, CASS4, FIG4, MGAT5, SUGT1, SHOC1, ACTA2, RASAL2, TENT5A, JMJD1C, CTDSPL2, EN1, MYO1B, SERP2, DNAJC15, RALA, GNA14, FJX1, HEMK2, LRRC8D, QTMAN, TAX1BP1, TEX14, HTR1B, NR3C1, GJA1, AGA, ARPC2, RFPL4B, POLR3B, ZNF281, GDPD4, TRIM59, ZBTB20, SLC44A3, PABPC1, SMG9, HIPK2, MCM5, THAP1, C12orf75, RASSF6, DOP1B, ARHGAP24, SLC20A2, TEAD1, GSDMC, CKAP2L, IRAK1BP1, EXOSC9, DDX6, PRSS23, NRIP1, CYTIP, MORF4L2, TSPAN4, LAMA4, ANKFN1, RTN4, NGF, TWF1, DUSP10, NAALADL2, ZNF292, HDAC2, SPRED2, SECISBP2L, GRAMD2B, H1-5, SRFBP1, PRKAG2, DUSP7, EDN1, POLD3, EGFR, CCNC, ACTN4, PALMD, STAG1, PSG5, POSTN, SIM1, HMHB1, ADAMTS2, NSMCE3, FLRT2, HIPK3, KRTAP2-3, SLC43A3, MLPH, COPS8, ANXA2, LAMB1, PLAT, PLN, SGIP1, CCDC80, ATP8B1, NACA, DLC1, RIC1, DCLK2, COL1A1, CALD1, NID1, PADI1, RGS3, FNDC3B, CHAC1, JCAD, LAYN, RIPK2, ZNF217, FOLR3, RTKN2, NBAS, PCDH18, ATAD1, TMEM184B, GCOM1, BCKDHB, COPRS, CPNE4, SACK1C, ATP6V0E1, TRAM2, ZC3H11A, MYL12A, ZNF335, ASAH2B, ADAMTSL1, ANGPT1, MTAP, VTA1, DDX10, FBXW4, EPHA4, IL21, HNRNPR, RIBC2, CDH17, KCNS1, TBC1D19, SUSD2, NEU1, VXN, LIF, HLX, APIP, GABPB2, ABHD10, NEDD4L, EPHA2, SEMA3C, AP4E1, GTF2H1, C1QTNF6, CDH13, LURAP1L, NIBAN2, BRWD1, FOSL1, STK17A, BTD, TPM4, SOX9, TSPAN18, VPS37C, NUBP1, NNMT, HIVEP2, CIDEA, TRMT1L, NUP214, C2CD5, DLG1, CLINT1, PSAT1, YIPF5, KCNE4, AKT3, KCTD10, NAA20, ZBTB38, PRUNE2, TNFRSF1B, ALK, FLT1, POLM, DDIT4, OPTC, GREM1, HLCS, SMC2, SIRT4, PCSK1, HSF2, DLX2, MBNL1, ZNF143, CXCL6, ACTL7B, CENPN, NOTCH2, MRPL39, DNAH6, COL5A2, SLC38A2, NEGR1, MSANTD4, RCN1, COL8A1, BTBD10, LIMS1, PANX1, CDK17, NSL1, PRELID2, MRPS10, TM4SF18, NUP58, DNAJB4, TNFSF8, IRF2BP2, SSR3, ACTL8, ASPH, UACA, TBX15, AP3M1, DNAJB6, KCNA4, MMP14, NEK9, SNTB1, PTGFR, ARL14EP, PLD1, RSRC1, LPXN, EVC, BRD2, SLA, EWSR1, CYP11B2, ADGRL2, METTL4, ASAP2, ITGB6, CLN8, HNRNPA2B1, ALKBH3, TRIM34, RNF169, IL4R, MPDU1, ADCY10, WNT5A, NSMAF, UBE2H, GART, PNN, PEG10, RPS15A, IRS4, OR4C46, KCNQ5, ARHGAP12, SOWAHB, CCN2, FGF2, POT1, DCBLD2, DDX47, CABCOCO1, ZFP36, NT5E, CLIP2, LAMC2, DGUOK, KIF23, ERRFI1, SH3RF1, GALNT6, RGS1, MRPS24, DCT, CHCHD5, SMURF2, PIM1, GLIPR2, MYBL1, EIF3F, P2RY6, CABLES1, GOLIM4, KCNG1, VIM, NFX1, RIN3, PCDH10, WSB1, FGFBP1, MICAL2, ATF7IP, RAB23, TAGLN2, PHC2, HOXC6, C11orf58, FMN2, DPF3, SYNPO, CEBPD, AFG1L, LSP1, CFAP20DC, TMEM270, DDX50, GPC6, INVS, CREB1, GABBR2, MTFR2, THUMPD3, NLGN1, CDC25B, CGGBP1, HAAO, LIMA1, SATB2, TES, MTX2, ZNF460, FBXO33, LPAR1, CXCL8, TRDMT1, ANXA4, ZMYND8, LYST, ZNF622, TNFSF18, TM2D3, MCFD2, HEG1, AKR1E2, PPID, FKBP10, SNAI1, MCL1, CYB5D2, TANK, C11orf91, CAPN13, C11orf71, ITGA2, KRTAP4-7, CR2, DOCK9, PSG8, KLF6, PDZRN3, PSD3, CXCL2, MYL12B, STK17B, JARID2, KLF12, BMAL1, DLGAP1, ZNF716, THBS2, SUSD1, RAB3B, CRIM1, BTBD19, SUCNR1, PTPRU, ANXA5, VGLL3, MTCH1, LRRC17, GALNT5, WIPF1, ESCO2, TFAP2C, CTXN3, PDCD6IP, MBNL2, EGFL6, RRM1, CCDC14, INPP4B, ASB7, USP47, UGCG, PRKDC, WWC2, JUN, USP20, TSPAN2, ARHGEF28, CCN1, NRDC, SPARC, PPP1R12A, PPP4R2, BOLA3, PDE1C, ACYP2, ARID1A, BRINP1, TNRC6A, CFAP210, PSG2, RPS7, POLQ, PDGFRA, MEF2D, CLEC14A, SLC27A1, HES1, PGGT1B, ZBTB25, PRPF18, TAS2R1, LNPK, PRR16, TRIM55, OLFML2B, RRAS2, SFSWAP, CDK5RAP2, PLEKHF1, ANK1, IL37, IFIT2, SMAD7, UTRN, PFDN1, INO80D, STAT1, INSC, CLTC, SERPINB6, TRIB1, NUDT12, CAV2, ACTR3, BCL10, TNP1, BIRC2, MME, FN1, MBP, CWC22, GRIN2A, NFKB1, ZKSCAN4, XRN2, ZBTB17, ATG5, RGMB, NDRG1, RUNX1, ANKRD33B, NUCKS1, GORAB, RICTOR, ABI3BP, MOCS2, DYRK1A, HDAC7, ANKRD50, COL6A2, DKK1, COL6A3, GNA12, TGFBR1, ATP5F1A, BCL2L1, SORT1, YWHAQ, COPS2, HEXIM2, KIF18A, ZNF688, TRMT9B, ARHGAP29, TUT7, DUSP1, TSPAN5, H2AC20, CRADD, NRP1, CDCA7L, SHB, LRRC41, C6orf62, METRNL, H3C4, ANKRD28, PTP4A1, LARS2, WEE1, NMT2, ELL2, SPDL1, KIF13A, DORIP1, TTPAL, AHI1, OSR2, ATP1B1, CDKN2C, ETNK1, GTPBP4, SLC26A5, SMAD3, LIPF, KRT39, SIPA1L1, PGS1, KRT81, MTCL1, TAS2R60, TPM1, KBTBD3, MRPL48, NAV2, RLIG1, GPM6A, SLC5A12, MAP3K20, MYO10, POMP, TSPAN3, SEC31A, PTGER4, SERPINE1, RMI1, IL7R, SPOCK1, C6orf132, CREB3L1, CLDN16, ZNF644, AP5S1, ZNF385D, RBPJ, ITGA1, CCNL1, ZNF562, ETHE1, ABL1, RPL30, TMEM64, DDX3X, NTM, ZNF532, REP15, CD109, SNAI2, RASA2, ALDH1A3, CPM, GARIN2, CCBE1, CREBL2, NFATC2, TRABD2A, DTL, ERMN, S1PR1, CFLAR, KLC1, EXOSC8, PCID2, IGF2BP2, GOLGA4, ADGRL3, CDKN2B, FBN2, SLC25A26, CDC27, ATF1, SKAP1, SAMD4A, LYZL1, NUAK2, PTAR1, ESCO1, VPS29, RPS6KA2, TLE4, NDUFA12, NMBR, DRG1, AURKA, KITLG, VCL, TMEM43, KRTAP4-8, PRDM1, SLC7A11, PIEZO2, IER2, PLCB1, GBE1, MAP2K6, KLHL21, NDST1, USP40, SPRY4, RUNX1T1, RSU1, CDK6, PICALM, FZD8, CCR7, DDX60L, MRPL1, SLC3A1, COL4A2, MPP4, TPBG, IER5, TPRG1, S100A2, MARCHF7, VAT1L, BST1, ZFP36L2, CTLA4, MRPL36, UBE2E3, LAMC1, XBP1, CSTF1, PKIG, DEPDC1, DDR1, PMFBP1, SLC25A46, CCN6, H1-2, DOCK10, ITGBL1, ZBTB4, RPS14, TMEM158, MKLN1, EDEM3, COL1A2, BFSP1, LARP6, KRT20, EPC1, TOP2B, SEC14L1, REEP3, KLF7, KIAA0319L, HYCC1, KRTAP2-4, AK5, GSG1, AHR, LOXL4, C2CD2, SNRNP48, LACTB, ATP5MC2, PEX2, SREK1, FKBP3, KCNJ15, SCN1A, ADK, MYC, TBX2, IRX3, GLIPR1, SEC16B, OXA1L, VPS4B, RERE, CCNI, CNIH3, MEAK7, COA5, CSRP1, LHFPL1, TTC23, TBX3, ALPK2, ERCC6, ELK3, MUSK, CDC42EP4, COL5A1, TMX3, YBX1, DNAJB12, MDM4, FYCO1, AP3B1
Column: mmc3.xlsx-Table_5-Nearest_Ensembl
Caption: sites between WT and HGPS cell lines are provided in Table 3, Table 4, **Table 5**  Table 5WT and HGPS common sites

Paper: PMC4248721 (part 3 of 5)
